Source: Rummagene, which extracts columns of genes from supplementary tables. Genes are given as human symbols even where the study used another organism, and not in the table's order.

Genes (371): PIK3R1 FOXRED2 ITCH SLC25A36 YLPM1 SWAP70 OSBP PPP6R3 POLN EML4 SIK2 GATAD2A NUP214 MSANTD3 ZNF875 KMT2E RIOK3 NCOA7 XRCC5 C5orf22 PROSER3 FEZ2 TPX2 LBR GPD2 RBM33 ZC3H13 GTF2A1 ZNF609 PTPN11 ANKRD40 SLC9D1 RBBP6 TMTC3 PSPH FCHO2 LMO7 RPN1 TTC17 CALM1 ING1 DNM2 USP39 VPS11 RBL2 DDX42 BRD3 BLTP2 THAP4 GEMIN7 PACS1 SMC3 ACBD3 SOS1 PHF14 NACC1 LRP11 CLPTM1 NET1 UBQLN1 DIP2B SSRP1 AHCTF1 ATG4D ATP2C1 PRRC2B SF3B1 IFNAR1 DPF2 EFCAB14 AP3D1 SF3B2 USP7 KCMF1 SIAH1 CNOT4 PHACTR4 ZFX PRKDC TRIM33 SCAF4 IARS2 AGFG1 CXADR EIF2A SMURF2 SLC25A25 CLPX TPR TAF6 DNAJC21 TMEM245 IGF2R TMEM131 LRRFIP1 NIPBL ST20-MTHFS ATF7IP UBXN6 FKBP9 CHD8 CKAP4 ATP6V0A1 ZBTB4 CTCF USP9X TXNRD2 RHOT1 CLIP1 TACC2 MTPAP NCOA4 EIF3B ZFHX3 SETD5 OSBPL1A ARHGAP35 EPRS1 RAB5B APP UTP6 ERICH1 ITPRID2 ZNF721 CDC42BPB ANLN WBP1L PNN ZMYM2 MSH6 PDPK1 SLC38A7 NBR1 UBP1 STX18 SPAG9 VPS39 SRRM1 RNF19A CUL4A EPS15L1 BAZ1B ZNF592 SETX EIF2AK2 PROSER1 RETREG2 PITPNA RGMB PUS7L ITPR3 IQGAP1 ARID1B MARK2 IQCE CNNM2 EIF3A TULP3 FAF1 SLTM ECE1 NISCH CSDE1 NUCB2 KPNA4 SIPA1L3 USP36 MOB3A RAB10 DGCR8 NCOR1 TRIM24 ING2 PDIA6 CHCHD3 PAFAH1B2 PPM1G ARAP1 RRBP1 MIER1 CPEB3 KIF5B TRIO ERBIN KCTD3 PNKD LIMS1 SLC12A2 GCN1 CASC3 UBE3C OSBPL8 NUP205 PFDN5 ZNF326 RBM25 RPAP3 CCSER2 HUWE1 HDLBP ADAR LYAR ELOA EXT1 HECTD4 MCUR1 CCNI SRPK1 INPP5B MAP4K4 AIRIM ATIC NUP58 PKN2 FMR1 TOX4 CAST AP3M1 SNW1 RALGAPB BBS7 KDM4A ADAT1 VPS13A AP2A2 GORASP2 MBD4 DERL2 TNRC6B BCOR TAF5L POFUT1 SMARCC2 SPG7 TP53BP1 WDR33 RBM26 PAM OGDH WDR75 ZNF217 HNRNPF SGTA AFDN CCDC57 OPA3 ARHGEF12 UGGT1 KDM3A C2CD2 ZFTRAF1 HSF1 SP2 COPS7B TTC23 MIA3 PAGR1 ZBTB1 DYNC1H1 ZSCAN29 CREBBP CORO1C RABGAP1 ENOSF1 TRIP11 TBCCD1 SLC44A1 CALU AKAP9 TFDP1 AGGF1 THRAP3 ARCN1 SEC31A FMNL2 ZNF638 KDM3B ZNF260 SZT2 LPGAT1 SENP5 BRWD1 EML2 CEP120 ARID4B IRAK1 TEX10 NCLN RNF213 ZZZ3 CLASP1 NCOA6 RIF1 ADIPOR1 ERCC8 CDYL WDR26 TTC3 UBAP2L DNMT1 RNF11 CDK11A WARS1 HIBADH SPTBN1 NSD3 FGD6 ANKIB1 CTR9 TIMELESS SLC38A10 EIF3E MYH9 TASOR2 SCAF11 NME1-NME2 DDX10 PDE12 PKP4 AFG3L2 ADK LSG1 DNAJC16 ARHGEF11 HTATSF1 INTS10 ZC3H14 FAT1 TADA1 CYRIB KIAA0319L SMARCC1 RBM17 MAPK9 NAA60 NKTR EI24 MARCHF7 YIF1B SIRT3 BRPF3 NAA25 APC DROSHA GSK3A FOXP1 BRD4 TRPM7 FARP2 PEDS1 TOP2B TMEM248 SETD1A LARP1 PPFIA3 DNAJC25-GNG10 HIPK1 KTN1 ZDHHC5 DIDO1 DNAJC2 SLK TBC1D14 RAB6A UBA2 ATP1A1 NCAPD3 RAB3GAP1 ESYT2 CHD2 PPP3CA
Column: jjco_hamaya_et_al_supplementarytables_rev1_hyac175.xlsx-TableS4-Supprementary_Table_S4_List_of_the_genes_involved_in_the_clusters_based_on_the_CPU_values
Caption: and ChIP-seq (DRA001860) data of 26 LUAD cell lines were obtained from DBTSS ver.9.0 (**Supplementary Table S1**)  Click here for additional data file

Genes (736): WDR59 ANKRD28 RPTOR SSU72 PAFAH2 TRIM16 RANBP2 SNX4 SLC29A2 USP10 RFX1 MCM4 UPF1 GSE1 BCL2L13 RPN2 AFTPH MAPK8 EIF4G3 EEF1G ITSN1 STK17B INTS1 LMAN1 TSGA10 CENPT ARHGAP17 AGPS UBE4A MIDEAS GOLGA1 GMPS EHBP1L1 SLC8B1 DAG1 CNOT2 NEDD8-MDP1 EIF2AK1 TRAP1 UXT GOLGA8B CHD1 YEATS2 KDM1A USP49 CPSF2 PLPP3 KIF16B PLD3 KLHDC3 MIOS HSPA9 MAPRE1 ZNF354A ZNF654 SAMD4B ERGIC3 PRKCI KDM5B KDSR MEF2A IQCB1 HSDL2 OCRL DHCR24 TOPBP1 ARHGAP5 NSL1 CHD6 DHX8 ALDH18A1 PABPC1 HMGCR MPZL1 APTX LEPR MSL2 URGCP-MRPS24 ARRDC3 NCBP3 DENND2B DRC4 EPHX1 KDM2B SETD1B GCC2 SLC45A4 PRPF4 RAD21 MARCHF9 ATP2A2 NOL10 TRAF7 SCAMP1 EZH2 TGFBR3L ENTPD6 OTUD4 NEK7 CDK16 NAE1 PDHA1 PCM1 FAM120A ATG7 GLRX5 NHERF1 SIPA1L1 DLG1 ARMC1 PIP5K1C LAMP2 DDX17 ATG9A TMEM127 PARP4 PTPN18 NIFK NKIRAS1 ZNF664 CAPNS1 DEDD2 CLDN12 CGGBP1 CCNH ALG9 RNF145 ARF1 HACD2 DDX59 GBA1 CSNK1G3 SEPTIN2 TRPC4AP FBXW11 THOC1 ZMIZ2 SLBP USP11 BCAP31 DCAF5 CASP8 SET MIA2 NUP93 DIS3L POLR2A EXOSC10 BLTP3A SNX5 ICE1 GBF1 C2orf42 ITM2B CNBP PPIG PPP4R1 TNRC6A NFATC2IP OFD1 U2AF2 IL17RC SNX6 METTL27 PFAS NIPA2 ALG3 ADAM17 PDCD6IP NEDD1 MARK3 MACROD1 SUPT7L DNAAF5 TRIP12 TRIM8 SFT2D2 FBXO45 UBR2 MDM2 KCTD20 PTS VPS13B THAP5 AIG1 SLC29A1 WDR44 CCDC50 ERGIC1 HIF1A MRTFA DHCR7 MBNL1 GPI TRERF1 EPC1 PTPRA TSC2 CREM FLNB MCFD2 FADD USP40 FAM110A TMEM184B ZNF644 PCMT1 STT3B PATL1 SLC11A2 MGAT1 SNX14 PIK3C3 TBC1D22A RAB35 ZNF264 USO1 COMMD3-BMI1 PPCDC COMMD1 YARS2 PIK3C2A PRELID1 PTPA VAC14 ETNK1 CAPZB CLINT1 ACO2 NUP153 CALCOCO2 RIOK1 GSR PICALM CSPP1 MNAT1 TOP2A SAMM50 GET1-SH3BGR PMS2 SGMS1 SETDB2-PHF11 LRPPRC GSN PLCG1 AHCYL1 PRDM10 MSMO1 TLE5 ZMYM4 PCMTD1 STIP1 SNRNP48 SLC39A11 SHC1 AKAP1 PFKL SMC4 LSS DNAJC7 RBM22 TFB2M NOL9 ATXN2 SORBS3 ARNT HPS3 FRMD5 STK4 RARA CD2AP SNAPC1 DNAJB4 GOLIM4 ARHGAP1 TRIM37 NUB1 GOLM2 TLCD4-RWDD3 DPY19L4 RO60 CNOT12 DHX30 CLTA ZMYND11 TUBB6 DDX6 RFC1 FOXK2 DYNC1LI2 RAB5C ANKMY2 MFAP3 TTC19 PPT1 RAD52 WDR35 MACO1 DR1 DUS1L CYB561 VEZT PTCD1 STK16 ELF1 NIPSNAP1 GNAI2 PPP1R12A SERINC4 DVL3 SRP68 PIAS3 HTT DDB1 APPBP2 FTSJ1 AHCY WIPI2 YTHDF3 UPF3A YJU2B CTDNEP1 SDE2 ABHD14A-ACY1 GATC HMGXB3 GPS1 IMMT RABGEF1 MCM2 EMC9 URB1 EARS2 SCOC NETO2 ASCC1 SCAF1 URI1 ATRAID CDV3 SERINC3 RNF41 ERI3 PTTG1IP CNTRL SLMAP WDR82 DCPH1 TXNDC5 CEBPG SMG6 WDR5 WDR11 STAG1 LNPEP DPYSL2 PSMD13 ETV5 UBE2Z CDK12 XRN2 SLC25A23 XPR1 CDC7 NDUFB5 SDCCAG8 OTUD3 YWHAG LRRC59 TPRA1 DNMT3A DARS1 BPTF ATP13A3 BRAF GTF3C1 LCORL PLEKHG2 POLR2C NCSTN MCCC2 RSF1 ERO1A ODF2L PRKD3 PGGT1B MAPK1 G6PC3 PTP4A2 REV1 CDK17 GON4L SREBF2 ANP32E USP48 CCNT2 PTGES2 FBXL8 NCKIPSD PIAS1 IBTK GOLM1 TLN1 ZHX1-C8orf76 ZDHHC9 UBFD1 CALM3 WIPF2 MYO1E ARID3A TTC27 PEX26 MAPKAPK2 SLC31A1 CLOCK WDR1 CPEB4 GLRX3 STK17A LUC7L3 TEX2 HECTD1 MPND MYH10 POLA2 TMEM170A PAK1IP1 POLR3H DERPC ATF6B KHDC4 RERE SEC14L1 DESI1 MED6 EHBP1 C5orf24 NDEL1 RB1CC1 CLN6 YY1AP1 SPPL2A TM9SF3 AGAP3 RAVER1 GRWD1 CUL1 DSG2 NCOA2 CSK METTL9 ZCRB1 GUF1 NUP155 PDLIM5 PISD FHIP2A ANKHD1-EIF4EBP3 RPRD1B GUSB NUMB HADHA FEM1B CARNMT1 VPS35 ALG8 PRKRA ACSL3 CAB39 CC2D1A TAF3 XPO7 ITFG1 FNBP1L R3HDM1 RAB21 ZNF84 TASOR SRSF4 PRPF38A ANKRD17 RAD50 TTF2 TCF7L2 FNIP1 TYK2 CRADD ZNF512B PHKB PPP2R5C GPAT4 PTPRF RIMOC1 POT1 EFR3A NCAPD2 IFRD1 ORC4 RNMT CIRSR RSL1D1 RBMX2 TCERG1 DESI2 INTS7 CKAP2 SLC20A2 PREPL NUP107 AKT2 PTDSS1 ARHGEF2 UBR5 SERPINB6 MBIP ADD1 PPM1A ZNF765-ZNF761 UFL1 RAC1 DDX46 CAMTA1 SESTD1 INTS13 PFN2 SSR3 YIPF2 MAPK6 SNX15 LRTOMT LARP4B CEP192 PPRC1 CPNE3 TBCD BICRA KATNIP DPH1 PTPN12 MTRR SLC39A10 SPDL1 PHGDH HNRNPUL1 RANBP9 ELAC2 CDS2 NEMP1 RPL36A-HNRNPH2 ZNF48 PRPF39 CDC5L SHOC2 RPRD2 PUM3 DCAF6 GIGYF2 PTBP1 ESCO1 RHEB BRCA1 ARHGAP12 ADSL PALLD ARG2 SEPTIN11 TNIP1 USP34 WWC1 SS18L2 GGA1 HDAC10 GTF3C2 SLC35B2 ARFGEF2 CTNS PHF3 PLCB3 PPP4R2 CHLSN RALB ARFGAP3 MTMR4 RRP36 GGA3 PRR14 NCOA3 ERLEC1 AP1B1 PPP6R2 NDUFC1 SAE1 SIRT1 TMF1 NAPA UFM1 UBE3A SFSWAP DDX21 ATAD3A DHODH ATP5F1A PRKAA1 ZNF398 NRBP1 CDK2AP1 ANKH ZC3H3 TMEM259 MSI2 TXLNG LMBR1 SLC25A35 CNST NDUFA10 IL4I1 SLC23A2 ITPK1 LUZP1 RAI14 MTHFD1L TRADD SLC37A3 ACO1 GOLGA2 PURA TUBGCP3 AHDC1 TRIM25 TMED2 RASA1 PM20D2 ATR SIN3B ARHGEF18 NFE2L2 RBBP5 EP300 EAF1 HCCS KRABD2 CD81 GOLGA4 ZBED3 PXN GK5 FANCI PLEKHG3 PTK2 ANKZF1 ZFP64 HMMR EFHD2 SLC9A8 DCUN1D1 MOB1A CDK5RAP2 SREK1 PGAP2 PRPF40A ICMT PHIP SCMH1 IFT54 CEP43 CLCC1 HSPA13 USP4 SEMA4B ZFR STK25 CNDP2 HSH2D OSBPL9 G3BP2 AP2B1 RAD23A CEP104 MRPL4 CEP250 DNAJC10 MTHFR RREB1 AP3B1 ANKS1A OTUB1 DNAJC3 ZC3H18 KLHL5 MCMBP ZNF232 GAPVD1 ALKBH6 ARIH1 PIAS4 SOD2 ATL2 SLC25A32 PPP6R1 EXOSC9 RICTOR KAT14 FAM193A NCKAP1 HERC4 ABL1 RAB2B AIFM1 INTS8 EVI5 MTOR SMG5 CPT2 AP1G1 TAF1B APOO PEX10 TXNL4A PLEKHA7 PCBD2 TRUB1 GPATCH1 POLR2B CPSF4 ACSL1 ABHD2 SDHA SF3B3 WDR48 AVL9 PLOD1 ZC3H7A METAP1 LONP1 PPARD HNRNPA1L2
Column: jjco_hamaya_et_al_supplementarytables_rev1_hyac175.xlsx-TableS4-Unnamed_1
Caption: and ChIP-seq (DRA001860) data of 26 LUAD cell lines were obtained from DBTSS ver.9.0 (**Supplementary Table S1**)  Click here for additional data file

Genes (2459): LANCL2 AFMID PDCL3 SKIC8 INTS12 TBC1D17 DNAJC24 SNAPIN PMPCB COPS7A TRIB3 NDUFAF8 RPL38 MAP7D1 SPECC1L PNP SEPHS2 PIH1D1 GINS4 BTF3L4 SVBP PPIL3 B4GALT3 BTN2A2 H4C8 TMA16 SDAD1 PGAM1 MYL5 GRPEL1 MRPL44 SRRD ZNF23 PNPLA6 PDCL RPL18A SNRPE TPP1 RILPL2 RAD51 PARP2 BMP2K SEC61G COX7C ZNF593 MRPS18A RRP9 HAUS5 C14orf93 ERCC2 ETS2 SLC25A11 RPL13 EXOC5 CSTF2 COX11 ING4 MRFAP1L1 TINF2 BDH2 FAM171A2 CISD2 RIT1 FLAD1 OXA1L SOD1 RPL21 NDUFB11 PRR11 COPS2 LYPLAL1 ELP3 LEMD3 MCM8 ZNF200 STEEP1 NELFE TIMCC TIFA RPP25L MEN1 RARS1 NT5C3B ORMDL3 ZDHHC17 TBC1D8B UQCRB CHMP4B OTUD6B MLH1 AP5M1 COXFA4 PDCD7 GOLPH3L DEK RPL10 PEX3 TALDO1 METTL6 MADD PTRH2 PSENEN HMGN1 ABCC10 ZNF140 UNC50 TAF1A QARS1 ASB8 RPS19 NINJ1 EIF2S2 RFC2 UPF2 PPP1R2 EBP LDHA DSN1 LOC102724023 POR ACOT2 RAP2B DNTTIP2 POLR3K JOSD2 PMM1 SAFB MORF4L1 PRPS1 INTS2 FAM117B RPL9 MIGA1 FBXO28 NDUFB7 GLB1 SMIM12 PPP2R2A PABIR3 CSTF1 BZW2 EIF6 CHCHD4 LEPROTL1 E2F6 PEF1 GTPBP8 TXNDC17 PPP2R1A DPM1 PHKG2 MRPL10 ENOPH1 CCDC121 SMIM26 INTS4 EDF1 MEA1 MUC1 SLC33A1 WDR18 AHSA1 POLR3D TIMM10B GMFB TOR2A COX8A RNF122 CCDC90B IFI30 BCL2L12 SART1 BCCIP SLC30A5 C12orf43 PSMF1 ABRACL RMDN1 KLHDC4 NOB1 NAT9 MRPL32 REXO4 MAP2K3 IFI6 WBP11 TMEM126B KLHL20 PSMC2 DAD1 NMT2 PIERCE1 DCAF17 NDFIP2 SUGP1 SPIN4 BPNT1 FAM219A PSMB10 TUBE1 KIF2A RABL2B PIR PRPF8 NDUFA2 LIG1 MR1 NDUFA7 PSPC1 CDCA7L RPS19BP1 CHRNA5 SELENOF OCEL1 FYRD1 ATG12 WASF1 IFT81 RAD51C RPS15 PSMB6 CDADC1 YTHDF2 STYXL1 NTPCR ARPC4 GPBP1 NPRL3 MOSPD3 RPL7 DUS2 ZNF621 NAF1 ABI1 SFXN2 JRKL MRTO4 SAP18 MRPL18 UAP1 BHLHE40 MRPL52 WRAP53 HSPE1 SKA3 NUFIP2 TTI1 FLYWCH2 USB1 SNAI1 COPRS NDUFA9 QTRT2 SPTSSA UBXN2B SMIM30 CYC1 C1orf74 EED NUP54 PLSCR3 CFL1 GMPPA XPNPEP3 ORC6 YIPF1 FAHD1 DHX35 DUT SPOUT1 EXOC6 SLC6A6 GPATCH11 RPL15 ALKBH4 NMNAT1 SKP1 MAGT1 ZNF622 GLRX2 ATPAF2 ZRANB3 EID1 PARP16 NT5C THUMPD3 EIF2B5 RPL35A UBR7 ISCA1 SELENOW ECHS1 CDC73 TTC8 RPL36 GARS1 LITAF SEPTIN10 ARHGDIA ASCC2 TDP2 HSD17B4 ZNF526 CALM2 TCEAL4 UBQLN2 TMSB10 ATPSCKMT TWF2 BNIP1 TIMM8A PSMC4 PPP1R15A SLX9 ABCB8 SUPT4H1 TRIAP1 LMO4 TMEM141 GMCL1 RBBP7 TCTN2 MITD1 SSNA1 ZNF148 C14orf119 ZNF707 MRPL21 SUPT3H EMC7 NUDT2 CLIC4 UQCR10 ATP5MC1 ERLIN2 ZC3H7B HSCB TTYH3 NACA STRAP ACAA1 ACP2 PIGK PFDN2 MTREX PRPF3 CCDC167 CIAO2A PGBD2 KDM4C H2AC17 CCDC32 CEP152 MAGOHB TOB1 RAB8A LYSMD1 SKA2 ITGB3BP GOLT1B LSM3 CDC123 PIGF TTC33 WDR55 PLS1 HYAL2 TMEM263 TERF1 ARFGAP2 GPN3 PABIR1 TM2D2 ARHGAP9 TYW2 TRAPPC2 ACOT9 CCDC12 ZBTB6 CENPM H3-3A NUDT9 TAF11 ZC3HC1 PML FAM3C ZDHHC12 NAA10 LRPAP1 RNF14 MCRIP1 POLR2F CKS1B MIEF2 LYRM7 CYBC1 ITFG2 ZNHIT1 DCAF15 VPS8 PPWD1 RPL39 RHOA RGS10 MRPL41 PIP4K2C VCF2 ZMYM6 ZMAT2 VIRMA COPS5 SLC25A40 MARCHF5 STOML2 NDUFA8 PSMA5 COPS9 TSPYL1 BTN2A1 GDI1 FBXO8 PTTG1 ACADM MANF ZNF511 GFM1 RIC8A DNAJC19 PLEKHB2 GLA RPF2 FCF1 PPP4R3A ERCC3 PRDX3 TANK TOM1 IST1 PEX11A GLS ITPA UTP14A SHLD1 DUSP12 NMRK1 BRMS1L C9orf85 POLE4 CDCA3 SLC25A13 SMIM7 RSRC1 SPRYD7 CYB5R4 H2AZ1 MRPL35 ZNF227 CD164 PRKAB1 RRP7A MCEE SLC38A6 TMED10 RMP64 GPN1 MTRF1 DNAAF2 HSPBP1 GEMIN2 RSPH3 PHF5A MRPS22 AURKAIP1 ZNF706 CNOT10 TBPL1 SCAMP3 MIX23 SCAND1 MECR XRCC2 ZBTB9 TCTN1 TMEM237 DRAM2 EIF3F NEU3 MYNN DHPS RNF2 CDCA2 LLPH BUB1B DRC8 STX12 CYB561A3 TMEM41B FDXR COPE PRMT3 OIP5 DGCR6L RPL13A FAM227B RPS3 NUDCD2 TBC1D15 SNX8 AASDHPPT SBDS ENY2 C11orf98 RIPK2 NDUFV2 ELOC PRMT5 ZCCHC4 TRMT10A CCN1 DPH3 MUTYH DIMT1 ZCWPW1 COX5B RFK TRIM11 CENPK RAB18 RBM4B SRP19 TRAPPC5 SERINC1 TRIM4 C18orf54 STARD3NL ROMO1 PMAIP1 NAPG MZT2A ACBD6 STK36 LMNA MORN1 CTNNBL1 POLL CITED2 CHD4 BLOC1S3 ABT1 SEC24C NDUFA11 POLDIP3 PAPOLG SLC2A1 BANF1 CEBPZ HMGCL EBNA1BP2 ACAD8 SNRPA PUF60 GTF2I RIDA SPATA2 DHX15 STK11IP BUD31 CASP3 SPSB1 PSTK CES2 TERF2IP SLC1A5 SDF2L1 KIF18B PPP3R1 RBX1 SYNJ2BP-COX16 SYF2 RAB5A LYSET OCLN RBPJ RPL29 TUSC2 RPL39L PUS10 MRPS26 CIAO2B VHL UBAP1 NDUFAF5 HUS1 AP1S1 COMMD8 HMGN3 SHTN1 CD9 MRPL40 HMG20A OSER1 CCDC22 RPS14 PLIN3 ECI1 RPS28 MON1A UNC45A HMGCS1 TTC4 PRXL2A SNIP1 ST6GALNAC6 IMP4 TMEM67 PGPEP1 ATF3 SLU7 AQR EEF1AKMT4-ECE2 TMEM51 ERICH2 TENT2 EIF4E TSEN15 RPLP1 HYPK HAUS7 PPOX LSM12 LAPTM4A PINX1 PRKD2 IMPA2 UBE2A PPP1R35 ASF1A ATXN1 SMIM20 UBE2D3 EOLA1 BBS10 BLOC1S4 COX6B1 UGDH TCEAL1 RNF26 USP18 SYNCRIP PIKFYVE FBXO36 PHF13 TOE1 KIF14 DCST1 NXT1 SYPL1 METTL2A RPGRIP1L CREB3 INAFM1 HYI CMTM6 RPUSD2 BLZF1 CUTC TPMT NDUFS5 JMJD6 DYNLT1 ATP5MG C9orf78 CLN3 CENPA UBXN8 ZFAND5 TOR1AIP1 IFRD2 KIF3A EIF2AK4 MDH2 FSAF1 STAT2 OSGIN1 MPHOSPH8 ZNF394 PGAP6 ATM ARL16 ZCCHC10 ANAPC13 RHBDD3 PCCB UNG RNASEH2A CTPS1 KRT10 C1orf52 PTPN1 EMC2 RFC3 COA3 PEX2 XPC ANAPC15 EXOSC8 PSME1 GRPEL2 CLCN2 TARDBP BAK1 VPS50 NKAPD1 MIPEP CDCA8 SMAD2 TOMM5 DONSON MKS1 VMA12 GSK3B HIRIP3 METTL16 BOD1 SDHAF4 EXOSC4 COPB1 RRP8 TNFAIP8L2-SCNM1 QTRT1 STX7 SLF1 METTL14 DNTTIP1 MOCS3 ARPC1B YIF1A TRMT1 CYB5D2 PEX5 RECQL5 MRPL17 CEP76 SYNGR2 NIT1 NUDT1 WDR13 GRIPAP1 TCEA2 RBM42 NUP42 POLD4 DRC10 CDC37L1 CSTF3 CREBL2 TIMM8B RDH11 RETSAT RHPN2 SRFBP1 MPLKIP GPN2 H2BC11 BIRC2 TELO2 CCT4 PPP2CA RTL8A RABEP2 MRPS15 TAF7 NUP133 SPCS1 RSBN1 GINM1 MLF1 PACRGL CHP1 COX6C LRIF1 ANXA4 UBA5 PDIK1L RPS12 COX20 YBEY RAB9A ZC2HC1A CASP6 SPR SCO1 GABPB1 ZNF595 BOLA3 FBXL3 RNF139 FGF8 CCDC91 EMC6 PSMD12 ISG15 ACTN1 SNX12 IKBIP PIGY CHMP2B MASTL RHPN1 PERP SF3A3 CCDC9 SIRT6 FBL MPC2 CBR1 CCDC124 C5orf15 ZBED5 HERPUD2 KLHL12 TRIR NKAP POLR2M FAM234A CARS1 HEXB UFD1 TSLIG1 RCHY1 ORC2 MGST3 METTL23 VEZF1 NUP85 MTBP LMNB1 ACVR1 KIAA1586 GNL2 AURKB TIA1 ARPC5 MRPL47 MAD2L1BP CIAO3 RPUSD4 MREG MRPS7 TBC1D10B ZNF646 PCNP CPSF3 RAD1 PIK3R3 ARHGEF7 POMZP3 PRR13 PAN2 NUDC FDPS PMM2 RNF181 CLK4 THAP7 IDH3A ETF1 DNPEP PRDX1 RPS26 QPCTL BTG1 OST4 PRDX6 COPA MED4 NUF2 GNL3 CPSF7 PPIH TOMM22 TMEM139 SLC25A5 OAZ2 MRPS11 TMEM65 EIF1 RTRAF RPSA DCUN1D5 BRD8 MEAF6 PET100 PNRC2 ACP1 PWP1 HMGB2 C17orf67 BAHD1 MED10 PCGF3 EMC4 RPL37A RPS6KB1 RAB4A BOP1 KATNA1 POLR2L PRKAR1A LSM7 ABRAXAS1 VAPA SSR2 FANCE ARL4A ZNF845 SEC63 RACGAP1 GPATCH3 MYG1 RRP15 STX16 LAMTOR1 CHTOP NIPSNAP3A SEM1 PIGA CMC1 FKBP4 CMTR1 NBDY ARL6IP6 EIF1AD RPL35 GCAT ARGLU1 RPS8 TTC9C DUSP1 OSTF1 CCT6A TMEM11 KIF23 HMGB1 TARBP2 HEXIM1 RRAGA DCTPP1 SDHB TSTD3P AKAP8 TRUB2 ERGIC2 NAMPT COX7A2 AIP LRRC37A3 NUP35 PAXX YWHAE UGP2 TMED4 RBM19 PPP1R11 MED19 AGTRAP PRKAR1B SUMO1 MON1B DIABLO SLC2A11 MKKS ZNF786 PREP TRAPPC13 PFKFB2 DCXR CLN8 IFT20 KMT5B DDX28 TANC1 SMARCA5 DPP8 GMIP PSMC3 PSMD8 PEDS1-UBE2V1 ENDOG RPL14 SNRPB2 GATB WDR45B DDX1 CMSS1 RP2 COQ5 HMG20B ARLN PPP3CB SAP30 MRPL48 ARFIP1 CREB3L4 KPNA2 DARS2 NDUFS6 MRPL39 PYM1 RNF25 XYLT2 GART CEP44 RASSF1 FMC1 HARS1 MRPL54 CHCHD1 HINT3 CD47 ACTR10 LPIN1 ZNF616 RWDD1 PJA1 KIFBP GSTZ1 RND3 RPS6 TCP1 OGFOD1 OCIAD1 UQCC1 SMYD5 C18orf21 VPS18 UBE2N H1-4 ELP6 THOP1 ADAM10 ZNF500 TAOK3 ARF5 UBE2G2 ANO8 DYNLRB1 IDH2 MGAT2 LCMT2 EHD1 NDUFB8 SLC25A3 CMC4 SINHCAF COQ4 CFAP410 RPS10-NUDT3 TMEM167A ZNF552 CTNNB1 SMS CLPP MTFR1L GABARAPL1 ATP5MK BTF3 AZIN1 RPP14 FGFR1OP2 CHMP2A SERF2 SPC25 GINS3 RPL22 PDE6D NAA50 PPP1R16A DCLRE1A PAPSS1 HIKESHI PLEKHH3 HMCES RAE1 CDC42EP4 SMYD2 SZRD1 TAF12 RCL1 PIGC DPH5 SMAGP UBE2S UCK1 UQCC6 TSN C12orf76 SIRAL2 POLR3GL SGF29 GTF3C6 TMA7 H2BC18 NDUFA12 EIF4A3 DKC1 TSPAN15 CBX3 NOP53 TIGD1 CENPB MED21 DNAJB9 MRPS16 JUN PCLAF CYP2R1 TNNT1 IFT88 CUL4B IP6K2 C20orf96 MIS18A TIPIN UBE2L3 TWNK NUDT4 RPS27 TXN MRPL34 RBM8A STK38L GPX1 METTL3 RFXANK FARSA CHIC2 SUPT20H COG2 NAA80 NOL12 SF3B5 SEC23IP RPS11 RANGRF SPTLC2 TMEM18 IER5 MRPL51 ATP6V1G1 FKRP ATP6V1G2 SNX11 POLD3 GRN AGA DNPH1 ANAPC11 CEP63 TBCA PRPF19 EXTL2 CARHSP1 TUBA1B POLR1D YBX1 ZBTB40 MFSD11 SRP14 PPP2R3C RPS3A GNG5 RTL8C NR2C2AP SH3GLB1 NSUN2 CNPY4 PAPOLA TMEM150A SGO1 STXBP3 CYB5R1 DHX40 CDR2L PEX12 DDX54 MIF AKIP1 SLC5A6 PNO1 SEL1L C2orf68 NCAPH RBIS VPS72 ASNSD1 CHCHD2 MZT1 FASTKD3 NSDHL TCAIM LYRM4 SLC25A51 MCRS1 BCAS2 FAAP20 PIGP C8orf33 BLOC1S1 PIF1 PDZD11 MRPS23 COPS8 DDX52 ERP29 NDFIP1 C4orf46 GOSR2 AACS ZBTB48 COA5 CYB5B LIPT1 PGS1 MTHFSD NBPF15 YAE1 FAM174A VBP1 THYN1 ARF4 ZNF771 PPP2R5E NUBPL POLE ABHD17B RFC5 RBM5 AKR1A1 FBXO9 DNAAF10 PIGBOS1 CNEP1R1 ULK3 API5 NUDCD3 ZGPAT LSM10 TWF1 TPRKB MORN4 RBM34 C1orf232 PRPF18 DDX23 PTGES3 ZNF670 NXF1 NDUFAF2 NFKBIA CDKN2D GRB2 MTM1 MED9 DHDDS PPP6C ATF4 ALG14 SRD5A3 GINS1 EIF2S3B RNASEH1 BRIX1 TSPAN6 ACAT1 N4BP2L2 SAYSD1 IMP3 HMBOX1 PUS1 NDUFA5 ZNF274 BRD3OS TEPSIN COX19 GABPB2 PEX11B YJU2 KLC4 RBM18 TMEM69 ARPC3 ELMOD3 RAP1B OAT CINP MPG HPS1 PPP1CC REXO2 ACTR1A RPS15A HERPUD1 ESD MICOS10 HSP90B1 EGLN2 PEX14 E2F3 CHKB MLST8 KDELR2 DPCD BLOC1S6 SMNDC1 MRPL30 IDH3G UTP18 REX1BD STAG2 ISOC2 EIF2B4 ERH BKGD SEC24A GRHPR TMEM242 RPL34 RPL36AL TXNRD1 CNOT8 CAMLG THOC5 COG3 PNMA1 PEX19 IFT38 RBMXL1 APOOL FASTKD2 CAMK2N1 GGPS1 RALBP1 CENPH YWHAZ PTRHD1 HIGD2A SLC10A7 RPL19 RPS2 DNMT3B SNUPN LSM8 GATAD1 EFNA3 CCDC137 IRX3 NCBP2AS2 PPA2 PPIE GPALPP1 WDR12 SLC25A39 FH MRPL55 ZNF7 LTV1 U2AF1L4 MAP2K7 GSPT1 SAT1 MED11 PIM3 ATP6AP2 GTF2H1 YIPF5 NAGK TMEM219 CBX1 MRPS21 BECN1 NGLY1 PCF11 BLVRB CDK7 THAP2 TMX1 SEC62 MICOS13 SH3BP5L HIGD1A MKRN1 RCCD1 TMEM8B NAA30 NIF3L1 NDUFS2 C9orf40 ASB7 SLC4A1AP TCEA1 SWI5 ABHD13 ELOF1 LRR1 CHMP1A LACTB2 MRPS10 RSRP1 FAM8A1 POFUT3 ZFPL1 XPA ATP5IF1 MT2A TRAPPC2L ZNF346 SHKBP1 COX7A2L MAGOH SEC61B SMIM19 MRPL14 AAMP TMEM107 SWSAP1 TARS2 PLSCR1 EAPP NFKBIL1 MRPS18C MLX RPL41 MAEA SARS1 MCTS1 WDR62 TMEM209 DDB2 THG1L PSMG1 C17orf75 EEF1E1 GUK1 EYA3 PREB MBLAC2 ISY1-RAB43 NUP37 TAGLN2 ZNF787 URM1 PRDX4 DCAF13 KGD4 ADAT3 DTD1 FBXL12 ATP1B3 CHUK CCDC126 PSRC1 NDUFB4 DTD2 ATP5PF UQCC2 NPC2 QDPR SNRPD1 MYL12B NDUFB1 DEPDC1 TMEM183A PSMA4 RINT1 EID2 ZNF562 TRAM1 SAV1 MTO1 TMED3 KXD1 NBPF8 DYNC1I2 ZNG1E DPY30 NUBP2 AGBL3 XRCC6 DCUN1D4 FAM162A ARID4A SPATA31H1 TMEM192 CLTB TEX22 BYSL USE1 PIN1 THAP1 KAT2A JPT1 FEN1 DUSP11 DEDD CIMIP2A RPL26 POLR2H PDCD10 SIX1 VPS33B BCS1L RABAC1 IGSF8 TMEM218 ZNHIT6 ATF5 MAD2L2 ZDHHC13 CTTN PAWR PSMA1 CHMP6 SPG21 HSPA4 TIPRL TM2D3 TSNAX LSM6 DNAAF9 CCDC71L EXOC4 SDF2 TMEM126A SPC24 AARSD1 SLC41A3 CMAS ARSA APEX1 CKS2 RRP12 FBXW5 INCA1 BTN3A1 TPM3 CFLAR KLHL7 BBS2 ZSCAN26 COX6A1 DDX19A TOMM7 TAF13 H2BC21 AP2S1 FAU SLC30A7 AIMP1 ALKBH1 STMN1 PDRG1 HAUS1 EIF2B1 PPP4R3B ARPP19 CCDC122 OAZ1 CACYBP MMS22L PPP1R7 SSBP1 LAGE3 MRPL27 ATAD1 RPL24 BABAM1 RNF113A ZCCHC3 PDIA3 ARMCX3 OSGEPL1 RPS20 LTAP1 CYFIP1 PAIP2 CEBPB TAF8 POP7 ATP5F1C SELENOK TRIM23 CCDC51 SSR4 LSM11 METAP2 NUBP1 ASH2L MOB4 UBL7 PPP1R37 UMAD1 TTC32 KCNAB3 MZT2B ZKSCAN5 LMAN2L WFS1 ATP5PB PDCD2 PDSS2 SLC25A19 ALAS1 TLNRD1 MARS1 CFAP20 ISCA2 JKAMP ZFYVE27 GMNN YES1 RPS5 RTF2 SDHAF2 HNRNPDL ARMC8 FNTA C1orf35 TOB2 UCHL5 MRPS30 ZNF841 SUMO2 RNASEH2C C11orf58 C19orf53 MAIP1 ARMCX6 HDDC2 MRPL2 CASP7 DAZAP2 POP5 POLG KCTD18 PSMB2 UQCRFS1 L3MBTL2 MRPL38 DNM1L UNC119B STARD3 CBR4 GSTO1 NOSIP ZMYM3 INPP5K VIPAS39 SHCBP1 HARS2 VAMP2 MED20 PSMA3 MRPS33 MRPL9 ITGAE COX7B NDUFB9 MANBAL RAB8B KPNA5 HNRNPD SDHC LRRC40 WBP4 TATDN1 TRMT6 APH1A LIAS UBC SNX3 EMC3 OPN1SW YWHAQ RNF7 ORC3 SARNP UQCRQ MRPS9 GEMIN4 HMBS NUP88 SUMO3 RNASET2 KPNB1 CNTROB MYCBP CREB1 SMG9 LYRM1 ZNF830 DDX50 HINT2 TRAPPC6B RAB14 ZFYVE1 TIMM10 CDK13 PSMA2 AKT1S1 ALG11 CSKMT FAM3A BIRC5 PPP2R5B SRSF7 DDX39A NR1H2 RABL3 TMEM184C FAM47E-STBD1 KCTD9 C1orf122 COQ2 SELENOT WDR74 ZACN RPL3 RNF34 NFU1 MTF2 ZNF444 GFER CDPF1 NUDT21 KBTBD3 ZNF322 GPKOW SMARCE1 BORCS8 ZNF641 NOAZFP SLC25A38 PCNA SRA1 USP3 CYSTM1 CFAP119 SAP30BP PFDN1 SPOP RPA2 RAP1A FN3KRP NDUFS3 GGCT SACK1E NHP2 NABP2 UQCRC1 NEK2 POLR2G UQCC3 DDX41 APOL2 ATP5MF GRINA SNRPC RPAIN UTP3 RGS5 ATP5F1B SPCS2 ARL6 CYTH2 PEX16 EOLA2 H1-10 PPME1 PPP2R5D DUS3L BSG YWHAB TRIP4 ALG13 TBCC DEF8 SMIM15 LARP7 USP5 TUBG1 BCAT2 ARL6IP5 ELOVL6 PGBD4 MRPL36 ELOVL5 SS18L1 TSC22D4 ECI2 RPL18 IFI35 CCT3 HDAC2 C22orf39 JUNB IRF3 TUBG2 CYB5A TRNAU1AP COASY SDHAF3 REEP5 PSMB5 PPDPF VAT1 COQ9 FIS1 KAT7 HSPD1 PGRMC1 CHCHD7 SLC2A8 PXMP2 HELLS CNOT7 EXD2 SUFU FEM1C PSAT1 OSBPL2 RTCB RBM4 SNRPA1 LTO1 SLC37A4 ID3 CWF19L2 H2AC6 ZNF32 MTERF3 ALDH16A1 RAB1A UBE2V2 ZNF776 DHX36 CCDC40 GUCD1 MTHFD2 EXOSC7 DAAM1 SELENOH TDG RPLP0 SERTAD3 EIF5B RPL11 CHAC2 PSMD9 DOCK7 MSL3 UBE2K SRP9 PSMB4 PARP1 UBL5 PPID ZNF749 COA6 THAP9 ENTREP3 RPS7 ATF1 UBB NAIF1 EXTL3 LSM5 VMA22 OARD1 TRAPPC6A MALSU1 TXNDC9 EXOC3L1 U2SURP GEMIN6 REEP4 ANKRA2 METTL25 SLC25A53 RRS1 ATP5MC3 SVIP NPM1 AKIRIN2 TMEM243 ZMAT5 UBXN1 FBXO5 PPIC METTL18 MKRN2 TUBB4B BAG3 ACTL6A TEAD4 TIMP2 ZNF283 TFCP2 C1D RPL6 ZNF45 MED29 MTG1 MRPS28 SIDT2 PLRG1 HDDC3 PSMC3IP GON7 KIFAP3 DYNLT2 SETD4 RPL27 USP22 STX1A ZNF250 SEC22B MED26 PUS3 UIMC1 VPS26C PHC3 ST13 GGA2 ATP6V1D BCL2L11 CLK1 TRIM52 RPL31 FIG4 PRORP SPRTN NCDN SUB1 NGRN VDAC2 EIF1AX TCP11L1 DIS3 DMAC1 GABARAPL2 RPL28 YIPF4 CCNE2 POLR2J CPTP BNIP3L MAT2A TRMT13 USP16 SLC35B3 MORN2 PGRMC2 MAP1LC3B NSFL1C CCS TIAL1 NUDT22 HBS1L NDUFB6 WBP2 RECQL HSPH1 NECAP2 SUPT5H CDC42EP2 PUDP CRYL1 MED8 PRPSAP1 RANBP6 LAMP1 LSM1 SUCLG1 CETN3 PICK1 TSPAN4 FBXW4 ANAPC16 LRP1 VPS45 SLC25A12 RAMAC BRD9 MRPL22 PIGB RNF185 ATP6V1B2 PSME3 ASL MTNAP1 FLVCR1 ESS2 TMX2 THAP11 COA7 GHITM RAN NFKBIB MRPS35 WASHC3 DDX18 TIMM17B TPM2 TCEANC2 TADA3 ATP5ME ETFA TBC1D5 EXOSC3 KLHL18 PARK7 NARF MYL12A PCCA PBXIP1 ATP6V1F SNAP29 CENPL CETN2 TJAP1 LIN37 GTF2E2 RHNO1 MIS12 FNTB PHLDB3 SRP54 TNFRSF12A SLC35C1 GLO1 SPNS1 HMOX1 MACROH2A1 TOMM20 DPP3 H1-2 CENPX DNAJA3 NIP7 DDX49 SRSF3 MRPL57 APRT TUBD1 MRPL43 DRG2 SLC39A6 DOLPP1 PIM1 GOSR1 MRPL11 RPL8 COMMD5 MMAB RPS27L CEP70 TRAPPC8 STK3 SLC19A2 NDUFS4 PSMD4 TROAP VMA21 CCDC86 WSB1 FASTKD1 CAPZA1 NPEPPS LAMTOR5 PGM2 SMARCAD1 FRA10AC1 HAGH NFYA SLC26A11 HDHD3 MPPE1 KARS1 SLC24A1 LAMTOR2 COQ10B METTL13 TUFM PAXBP1 ISG20L2 PALB2 HNRNPLL ANP32A RMDN3 RCN2 COMMD10 NSMCE1 IDS NDUFA3 TTC14 CEP295 PDCD5 CCT7 CCNDBP1 NPRL2 NUFIP1 NOLC1 BLCAP RTN3 ECD MAGED2 NFS1 DCTN5 KIF9 LAP3 TUFT1 CHURC1 EIF1B GORAB DYNC1LI1 H2BC15 WASHC2A TAF2 MOSPD1 CYCS ATOX1 DEGS1 ZNF605 TMEM9B SRBD1 VPS29 DBI GTF2H5 NDUFC2 NOP2 TP53 ACTR6 PPP1R8 SUGT1 RHOB ZBED8L COX4I1 GNAL POP4 NQO2 HES1 BCKDK HNRNPA0 ATXN7L3B TIMMDC1 MRPL53 UNC119 TMEM87B RPL17 ZRSR2 DDIT4 TM2D1 METTL25B FAM32A EXOC6B NSA2 NDUFA1 RNF13 WARS2 ZNF428 SERP1 RAB2A BZW1 ZWINT SFT2D1 TOP1MT CHEK1 IPO13 RAB11A NRBF2 EDEM2 DYNLL1 UBA52 PSMA7 GANC LBHD1 DNAJB1 PSMC1 STRBP RSL24D1 UQCRH HELZ UBALD1 AMD1 MAGEF1 AP5S1 ZWILCH ALAD COPG1 HADHB TCTN3 GOT2 FKBP5 SGCE SLIRP PEX39 KNSTRN ATP6V1A MBD2 FAM177A1 NDUFV3 FBXO34 CSTF2T ORMDL1 LUC7L CNP KDELR1 DCK CEP68 RNF10 SLC20A1 MRPL13 MRPL46 NCOA5 ZSCAN32 DOHH ZNF782 AIDA SIRT5 TSLIG3A RPF1 ATP6V1H PYCR2 ARMCX5 CEP164 AP4S1 SPAG5 COX17 PHETA1 EXOSC1 GPAA1 RPL26L1 RRM1 ITGB1BP1 GTF3C5 UQCC4 SUOX NDUFB2 SPMIP4 BRMS1 CKLF-CMTM1 PHETA2 TMEM70 ACTR8 GAR1 HNRNPAB METTL2B TSR3 BRK1 SURF6 RPL7L1 AK3 HEXIM2 MRPL24 SNX2 FAM114A2 ARL3 TMEM167B ZUP1 ZBED11 TBC1D2 UROD GNPAT TSSC4 SART3 NKIRAS2 ATG101 NDUFAF4 MIP NAA16 RPS16 PIGL UBE2D1 MELK HCFC1R1 CDKN2C TAX1BP3 PEX13 SPRYD4 PSMD10 SDC1 EEF1B2 APIP GTF2A2 PRKAB2 B3GAT3 UQCC5 NMT1 POLG2 ZNF768 TPD52L2 TKFC MVD DPM3 CIAPIN1 TBC1D23 ALKBH2 EIF4H HSPB1 RANGAP1 HSD17B11 GNB5 GDF9 DCAF11 RBMX RBM7 ITM2C RBCK1 BAG2 PSMB3 ZSWIM7 EIF4EBP1 WDR37 CDK4 ZNF142 TEN1 PPP1R3E PAIP2B ZNF529 SOX12 TVP23B UNK BCL10 EIF3J RANBP3 ZSWIM1 GCC1 RPL5 PRMT1 VAMP4 PPA1 MSRB1 CENPW NR2C1 CNN2 VCF1 ABCF2 SNRPB FUNDC1 MTX2 UFC1 YIPF6 S100A6 PRIM2 VTI1B CCDC28A H3-3B IDE ACTB CNIH4 NICOL1 PARL EXOSC2 TTC12 PAIP1 BET1 MRPL15 ZNF789 ATP6V0C NDUFB3 RPL12 EIF4E2 CYB5R5 MAP2K2 ZPR1 DCTN6 PHAX RPLP2 KANSL2 AP3S1 TOP1 ZNF146 CTC1 SLC36A4 BIN3 HNRNPM SCFD1 ZNF579 G6PD ULK4 MSH2 HDAC6 PSMD14 SRXN1 PHF20 POLR1H COA4 MTX1 CARF NUPR1 PLPP2 TRMT5 NDUFV1 CBX8 ALKBH7 FAM241B TEFM MRPL33 DBF4B RNF126 COPS4 CTH CDC26 SPA17 RELL1 TMEM223 MRFAP1 RPP40 RTKN NAA20 DHX37 BUB3 CCNB1IP1 EIF4ENIF1 PLEKHJ1 DCTN3 COQ7 GALT ACTR2 GGH NUTF2 UBE2J2 WDR76 MRPL1 CACTIN NDUFAB1 CHMP5 ASNS CRBN RPS24 PLK4 TMED9 WDR7 MEPCE GADD45A IDH1 EMD H2BC17 ZNF688 MRPL45 TAF6L HSPA1A ATP5MC2 MIEN1 ING3 TSFM GALNT7 HSBP1
Column: jjco_hamaya_et_al_supplementarytables_rev1_hyac175.xlsx-TableS4-Unnamed_2
Caption: and ChIP-seq (DRA001860) data of 26 LUAD cell lines were obtained from DBTSS ver.9.0 (**Supplementary Table S1**)  Click here for additional data file

Paper: PMC9885743 (part 1 of 2)
